Gene lists read by software from the paper's tables and supplementary files (Rummagene). Names were converted to human gene symbols, whatever the organism studied; row order is not kept.

Genes (70): PRKX FBXW4 CNN1 RACGAP1 MAPT EMP1 KIF4A LMOD1 MPDZ CLCN4 ADD3 GRB10 TIMP2 NCOR1 ABHD3 HEY1 LPL PPP1R7 FYN TRIM2 XPO1 LMNB2 POLE2 MYH11 MGLL CDH11 DNMT3A UBE2I PEG3 GLCCI1 RIN2 LPIN1 TUBA4A MECP2 MARCKS CSE1L HMOX1 DCK PNN F2RL1 STARD5 E2F1 MYLK PLN CNN2 APBA2 NCAM1 SFXN3 ENC1 MMP2 MYEF2 CBX2 EPHB2 SLC12A2 LTF NEK2 FGD1 EFNB3 GPM6B IVD NOTCH1 TGFB2 THBS4 DDC SPAG5 UBAP2 SUV39H1 MAL PIGR CEBPG
Column: v1.xml-TABLE_II-Name

Paper: PMC3457648
